Gene lists read by software from the paper's tables and supplementary files (Rummagene). Names were converted to human gene symbols, whatever the organism studied; row order is not kept.

Genes (239): ABCA1, ABCA12, ACAD8, ACKR3, ACRBP, ACSS1, ADAM7, ADAMTSL3, ADRA2A, AHR, AKAP12, ALDH1L1, ALDH1L2, ANK1, ANXA1, ARHGEF38, ATAD2, ATP10A, BCAT1, BMPR1B, C16orf54, CACNA1H, CADM2, CADPS2, CARTPT, CBLN2, CCDC141, CCDC83, CCDC85A, CD274, CD55, CDH3, CERK, CFAP221, CHRNA2, CLIP4, CNTNAP4, COL12A1, COX7B2, CPLANE1, CPQ, CRISPLD2, CSRNP3, CSTA, CTNNA2, CTSC, CYP1A1, CYP2U1, DDX3Y, DEFB132, DENND2D, DHCR24, DMGDH, DNAJC15, DPP4, EAF2, EIF1AY, ELF5, ELL2, ELOVL7, ENDOD1, EPHA7, ERC2, ERRFI1, ETV1, EYA2, F5, FADS2, FOXD4, FRY, GADD45G, GALC, GARIN1B, GHR, GJB2, GMNC, GNAQ, GPR108, GPR158, GRIN2C, GSAP, GSTA1, GSTA2, GSTA5, GUCY1B1, HERC3, HMGCS2, HOMER2, HOXB7, HPGD, ICAM1, ID1, ID3, IGF1R, ITPRIPL2, JAG1, KCND2, KCNH8, KCNJ3, KCNK5, KCNT1, KCTD12, KLHL1, KRT8, LAMC3, LCP1, LONRF1, LPAR3, LRRN1, MAF, MAP1LC3A, MAP7D1, MBOAT2, MMP16, MPHOSPH9, MSI1, MTMR9, MYBPC1, NAP1L2, NCAPD3, NDRG1, NEFL, NEXMIF, NKX3-1, NPPC, ORM1, ORM2, OTULINL, PABPC5, PACS1, PAGE1, PAK1IP1, PCDH11X, PCDH20, PCDHB2, PCDHB5, PDE3A, PGR, PIGR, PLD1, PLEKHS1, PNLIPRP3, PPARGC1A, PRKCA, PRSS1, PRXL2A, PSMD8, PTN, PTPRB, PTPRM, RAP2B, RGL3, RGS2, RHOU, RIN2, RLN1, RND3, ROBO1, SEMA6A, SGK1, SLC15A2, SLC22A3, SLC25A43, SLC2A14, SLC2A3, SLC38A4, SLC41A1, SLC45A3, SLC4A4, SLFN12, SLITRK6, SMAD9, SMS, SNAI2, SPART, SPOCK1, SPON2, STEAP4, STK17B, STK39, TARP, TBC1D4, TBX15, TEX15, THSD7A, TLL1, TM4SF1, TMCC3, TMEFF2, TNFRSF14, TOX3, TRDN, TRIM48, TRIM49D2, TRIP10, TXLNB, UNC13C, UNC5C, USP9Y, VAV3, VCY, VWA2, WIPI1, ZC4H2, ZFP28, ZFY, ZIK1, ZNF136, ZNF20, ZNF208, ZNF256, ZNF311, ZNF383, ZNF433, ZNF442, ZNF470, ZNF471, ZNF506, ZNF555, ZNF556, ZNF558, ZNF560, ZNF563, ZNF570, ZNF585A, ZNF585B, ZNF625, ZNF665, ZNF667, ZNF676, ZNF677, ZNF71, ZNF737, ZNF77, ZNF793, ZNF844, ZNF90, ZNF91, ZSCAN18
Column: oncotarget-08-10324-s009.xlsx-Sheet1-gene

Genes (593): ABCD1, ABHD4, ABHD6, ABLIM3, ACADVL, ACKR3, ACOXL, ACSL5, ACTR1A, ADAMTS1, ADAMTS3, ADAMTS7, ADAMTSL3, ADD2, ADGRB1, ADGRG6, ADGRL2, ADM2, ADPRH, AFP, AGA, AKAP12, ALB, ALCAM, ALDOC, ALOX15, AMER3, AMOTL1, AMPD3, ANKRD10, ANKRD30B, ANKRD34C, ANTXRL, ANXA6, AP1M2, ARHGAP24, ARHGEF38, ARL10, ASB9, ATCAY, ATF3, ATG4A, ATOSB, ATP1A3, ATP2B4, ATP6V0D1, ATP8A1, ATP8A2, AZGP1, B3GALT4, B3GNT2, BAIAP2L2, BAMBI, BARD1, BCHE, BCL11A, BCL9L, BCO1, BEND4, BHLHA15, BLVRB, BMERB1, BMP7, BNIP3L, BRDT, C5, C5orf47, C8orf48, CACNA1B, CADPS, CAMKV, CAP2, CASP4, CAT, CATSPERT, CBLN2, CBX4, CCL20, CD109, CD177, CD24, CD274, CD44, CD55, CDIP1, CDKL1, CDKL2, CDKN1A, CEMIP, CES4A, CFAP45, CHGA, CHN1, CHRD, CHRNB2, CNBD1, CNN3, CNNM1, CNTN3, COL2A1, COX7B2, CPE, CPLANE1, CPLX2, CPS1, CRACD, CRELD2, CRIP2, CRISP3, CSAG1, CSMD1, CSRNP3, CSRP2, CWH43, CXCL8, CYB5B, CYP2C19, CYP2C9, CYP2E1, CYSTM1, DAB2, DACH1, DAPK1, DDB2, DDC, DDIT4L, DDN, DDX25, DDX43, DDX53, DECR2, DEFB132, DEGS1, DGKQ, DHCR24, DIO3, DIRAS2, DISP3, DLX1, DNAJA4, DNAJC15, DOCK10, DPP4, DPY19L2, DPYSL3, DSCAM, DUSP23, DZIP1, ECHDC1, EEPD1, EFCAB11, EFNA3, EFNA5, EFNB2, EGLN3, ELAPOR1, ELAPOR2, ELAVL2, ELF4, ELMO3, ELOVL2, ELOVL4, EMILIN2, EPHA3, EPHA7, ERBB2, ERG, ETV1, FABP5, FADS2, FAM171B, FAM174A, FAM177B, FAM3B, FBF1, FBXL17, FLNA, FMN2, FMNL2, FMOD, FMR1NB, FRAS1, FREM2, GABRA3, GAGE1, GAGE10, GAGE12D, GAGE12J, GAGE2A, GALC, GALNS, GALNT10, GBP2, GBP3, GDF15, GLTPD2, GNE, GNG2, GPR176, GPR63, GRTP1, GTF2E2, GTF2H2, GUK1, H2AZ1, H2BC21, H3C6, HDAC9, HFE, HINT2, HLA-A, HLA-B, HLA-C, HLA-DQB1, HLA-DRA, HLA-E, HLF, HMOX1, HNMT, HOGA1, HOXA13, HOXA9, HOXB9, HOXC12, HOXC13, HOXD8, HPR, HSD3B7, HSPA1B, HSPA4L, HSPB1, HTR2C, HUNK, ID4, IER3, IFI35, IFIT1, IFITM1, IFITM2, IFITM3, IGF1R, IGSF8, IL13RA1, IL1RN, IL32, IL36RN, IL7, IRAK1BP1, IRS2, ISG15, ISM2, ITGA5, ITGB8, ITPRID2, ITPRIPL2, JAG1, KCNB1, KCNH6, KCNH8, KDM6A, KIAA0513, KIF1C, KIF5A, KLHL1, KLHL13, KLK2, LAMB1, LAMB2, LAMP1, LAPTM4B, LASP1, LCN2, LDAH, LDHD, LEF1, LHFPL2, LIF, LMCD1, LMNA, LMX1B, LPAR3, LRATD1, LRCH2, LRRC2, LRRTM4, LUZP2, MAGEA10, MAGEA12, MAGEA3, MAGEA4, MAGEA6, MAGEC2, MAML2, MAN1A1, MANEA, MAP1B, MAP7D2, MARVELD2, MBNL2, MCAM, MCUR1, METRN, MFAP3L, MGAT3, MICU3, MID1, MIEN1, MKRN3, MMP15, MMP16, MMP7, MPDU1, MPP1, MPP2, MSN, MTCH2, MTMR8, MYBPC1, N4BP2L1, NAALAD2, NACC1, NAT1, NAT16, NCAM2, NDUFA7, NDUFB4, NEFM, NINJ1, NIPSNAP3A, NKX3-2, NLGN4X, NLRC5, NME4, NPR3, NQO1, NRSN1, NRXN1, NRXN3, NSUN7, NUCB2, NUDT18, NUDT8, NUP93, OASL, OR51E1, PABPC5, PAGE1, PAK3, PAPLN, PARP10, PCDH11X, PCDH11Y, PDE10A, PEG10, PFN1, PGAM1, PHF21B, PHLDA3, PIGR, PIK3R3, PIN1, PKHD1, PKIA, PKP1, PLA1A, PLA2G4F, PLCB2, PLD6, PLEK2, PLEKHD1, PLEKHH3, PLGRKT, PLOD2, PLS3, PLXDC2, PM20D2, PMEL, PMP2, PNMA8A, POGLUT3, PPIC, PPP1R14C, PPP2R2A, PRAME, PRKD1, PRLR, PRPS1, PRR15L, PRRG4, PRSS8, PSD, PSMB3, PTGER2, PTGES, PTPRE, PURA, PWWP3B, QKI, QSOX1, RAB26, RAB43, RAI2, RANBP9, RASL10B, RBP5, RERG, RFLNB, RHOB, RHOBTB3, RHOC, RHOV, RILP, RIMS2, RIPOR2, RLN1, RNF187, ROBO1, ROGDI, RORB, RPL10L, RPL22L1, RPS16, RYR2, S100A10, S100P, SAMD15, SAMD4A, SAMD5, SCD5, SCG2, SCG3, SCGB1D2, SCN3B, SCNN1A, SDC3, SEC14L5, SEL1L3, SELENBP1, SELENOM, SEMA3C, SEMA3G, SERPINA3, SERPINB5, SERPINH1, SESN2, SGCE, SH3BGRL, SHE, SHH, SIM2, SLC10A5, SLC16A2, SLC16A9, SLC17A4, SLC22A3, SLC25A43, SLC27A5, SLC35D1, SLC35E4, SLC35F3, SLC39A8, SLC41A1, SLC44A5, SLC4A10, SLC52A2, SLC6A19, SLC7A11, SLC9D1, SLITRK3, SMARCA1, SMPD1, SMTN, SNTA1, SOSTDC1, SOWAHB, SOX8, SOX9, SPA17, SPATA18, SPATA6, SPOCK1, SPTBN1, SQOR, SRD5A3, SSTR1, ST3GAL1, STARD4, STIM1, SUSD2, SVIP, SYCE3, SYCP2, SYK, SYNE1, SYNGR3, SYT14, SYTL5, TAGLN2, TARP, TCEAL9, TDRD1, TEAD2, TFCP2, TFPI, TGM3, THBS1, THNSL2, THSD7A, TIAM1, TLE1, TLE6, TLL1, TM4SF1, TMBIM1, TMC5, TMCC3, TMEM132A, TMEM144, TMEM145, TMEM47, TMPRSS6, TNC, TNFRSF10C, TNFRSF10D, TNFRSF12A, TNFRSF14, TNFRSF1A, TNS3, TOM1L2, TP53TG3B, TPMT, TRADD, TRAM1L1, TRIB2, TRIM38, TRIM68, TRPM8, TRPS1, TSPAN8, TSPYL2, TUBA1C, TUBB, TWIST1, UBTD1, UGT2B17, UGT8, UNC13A, UNC79, UNC80, USP10, VAMP8, VAV3, VCX, VCX2, VCX3A, VCX3B, VCY, VGF, VIM, VIPR2, VWA5A, VWA7, WDR17, WDR72, WDR97, WNT2, WNT9A, XK, XYLT1, ZBBX, ZC3H12A, ZCCHC24, ZDHHC7, ZG16B, ZIC2, ZNF208, ZNF215, ZNF22, ZNF385B, ZNF439, ZNF454, ZNF467, ZNF597, ZNF608, ZNF619, ZNF648, ZNF649, ZNF660, ZNF662, ZNF676, ZNF703, ZNF711, ZNF90
Column: oncotarget-08-10324-s005.xlsx-Sheet1-gene

Genes (62): ABCA1, ABCB11, ACKR3, AKAP12, AMIGO2, BCHE, CAMK2N1, CCDC141, CHRNA2, COL5A2, DDC, EAF2, ELL2, ELOVL7, ERRFI1, F5, HPGD, IGF1R, KCNU1, KLK2, KRT73, LRRN1, MANEA, MERTK, MYBPC1, NCAPD3, NDRG1, NPPC, OPRK1, ORM1, ORM2, OTULINL, PDE3A, PRKCA, RHOU, ROR2, SGK1, SI, SLC2A14, SLC2A3, SLC38A4, SLC5A4, SLC6A19, SNAI2, SPOCK1, ST6GALNAC1, STAC, STEAP4, SYT4, TARP, TBX15, TG, THSD7A, TMCC3, TRIM48, TRIM49D2, TUBA3D, TUBA3E, UGT2B15, UGT2B17, UGT2B28, WIPI1
Column: oncotarget-08-10324-s003.xlsx-Sheet1-gene

Genes (158): ADAM7, ADAMTSL3, ADRA2A, AHR, ALDH1L1, ALDH1L2, ANKRD30A, ARHGEF38, BCAT1, BCHE, C5, CACNA1H, CAMK2N1, CARTPT, CBLN2, CCDC85A, CD177, CD274, CD55, CD74, CDH3, CLIP4, CNBD1, CNTNAP4, COX7B2, CPLANE1, CPQ, CSRNP3, CYP1A1, DDIT4L, DDX3Y, DEFB132, DIO3, DNAJC15, DPP4, DSC2, EFNB3, EIF1AY, ELF5, EPHA7, ETV1, EYA2, FAM186A, FAM20C, FBXL7, GALC, GASK1B, GCG, GHR, GJB2, GMNC, GNAQ, GPR108, GPR158, GRIK1, GSTA1, HOXA13, ICAM1, ICAM5, ID1, ID3, ITPRIPL2, JAG1, KCNG1, KCNH8, KCNJ3, KLHL1, LAMB2, LHX6, LONRF3, MAGEA1, MAP1LC3A, MLANA, NAP1L2, NAP1L3, NEFL, NEXMIF, NUP93, OPRK1, OR51E1, PABPC5, PAGE1, PAK1, PCDH11X, PCDHB11, PCDHB2, PCDHB5, PLEK2, PRAC1, PRKG2, PRPH, PRSS1, PRXL2A, ROBO1, S100A10, SEMA6A, SERPINH1, SI, SLC22A3, SLC25A43, SLC45A3, SLC4A10, SLC4A4, SLFN12, SLITRK3, SMOC2, SPART, SPON2, STAC, STOM, SYT4, TLL1, TM4SF1, TMC1, TMEFF2, TMEM121, TMEM144, TMPRSS6, TOX3, TPTE, TRIM47, TRIP10, TTC29, TXLNB, USP9Y, VCY, ZBBX, ZC4H2, ZFP28, ZFY, ZIK1, ZNF20, ZNF208, ZNF256, ZNF383, ZNF433, ZNF442, ZNF470, ZNF491, ZNF558, ZNF560, ZNF563, ZNF570, ZNF585A, ZNF585B, ZNF619, ZNF625, ZNF667, ZNF676, ZNF709, ZNF71, ZNF736, ZNF737, ZNF77, ZNF844, ZNF90, ZNF91, ZSCAN18
Column: oncotarget-08-10324-s013.xlsx-Sheet1-Genes_common_to_LNCaP_vs_LNCaPSrc_LNCaP_vs_C4-2

Genes (184): ABCA12, ACAD8, ACKR3, ACRBP, ADAM7, ADAMTSL3, ADRA2A, AHR, AKAP12, ALDH1L1, ALDH1L2, ANK1, ANXA1, ARHGEF38, ATAD2, ATP10A, BCAT1, BMPR1B, CACNA1H, CADPS2, CARTPT, CBLN2, CCDC83, CCDC85A, CD274, CD55, CDH3, CHRNA2, CLIP4, CNTNAP4, COL12A1, COX7B2, CPLANE1, CPQ, CRISPLD2, CSRNP3, CSTA, CTNNA2, CTSC, CYP1A1, CYP2U1, DDX3Y, DEFB132, DHCR24, DNAJC15, DPP4, EAF2, EIF1AY, ELF5, ELL2, ELOVL7, ENDOD1, EPHA7, ERRFI1, ETV1, EYA2, F5, FADS2, FOXD4, GADD45G, GALC, GARIN1B, GHR, GJB2, GMNC, GNAQ, GPR108, GPR158, GRIN2C, GSTA1, GSTA2, GUCY1B1, HERC3, HOMER2, ICAM1, ID1, ID3, IGF1R, ITPRIPL2, JAG1, KCNH8, KCNJ3, KLHL1, KRT8, LAMC3, LCP1, LONRF1, LPAR3, LRRN1, MAF, MAP1LC3A, MAP7D1, MBOAT2, MMP16, MPHOSPH9, MSI1, MTMR9, MYBPC1, NAP1L2, NCAPD3, NEFL, NEXMIF, NKX3-1, ORM1, ORM2, OTULINL, PABPC5, PACS1, PAGE1, PAK1IP1, PCDH11X, PCDHB2, PCDHB5, PDE3A, PIGR, PLD1, PPARGC1A, PRSS1, PRXL2A, PSMD8, PTN, PTPRB, PTPRM, RHOU, RLN1, RND3, ROBO1, SEMA6A, SLC22A3, SLC25A43, SLC2A14, SLC2A3, SLC38A4, SLC41A1, SLC45A3, SLC4A4, SLFN12, SMAD9, SMS, SPART, SPOCK1, SPON2, TBC1D4, THSD7A, TLL1, TM4SF1, TMEFF2, TNFRSF14, TOX3, TRIM49D2, TRIP10, TXLNB, USP9Y, VAV3, VCY, ZC4H2, ZFP28, ZFY, ZIK1, ZNF20, ZNF208, ZNF256, ZNF311, ZNF383, ZNF433, ZNF442, ZNF470, ZNF506, ZNF558, ZNF560, ZNF563, ZNF570, ZNF585A, ZNF585B, ZNF625, ZNF667, ZNF676, ZNF71, ZNF737, ZNF77, ZNF844, ZNF90, ZNF91, ZSCAN18
Column: oncotarget-08-10324-s013.xlsx-Sheet1-Genes_common_to_LNCaP_DHTvs_LNCaPSrc_LNCaP_vs_C4-2

Genes (102): ADAM7, ADAMTSL3, ADRA2A, AHR, ALDH1L1, ALDH1L2, ARHGEF38, BCAT1, CACNA1H, CARTPT, CBLN2, CCDC85A, CD274, CD55, CDH3, CLIP4, CNTNAP4, COX7B2, CPLANE1, CPQ, CSRNP3, CYP1A1, DDX3Y, DEFB132, DNAJC15, DPP4, EIF1AY, ELF5, EPHA7, ETV1, EYA2, GALC, GHR, GJB2, GMNC, GNAQ, GPR108, GPR158, GSTA1, ICAM1, ID1, ID3, ITPRIPL2, JAG1, KCNH8, KCNJ3, KLHL1, MAP1LC3A, NAP1L2, NEFL, NEXMIF, PABPC5, PAGE1, PCDH11X, PCDHB2, PCDHB5, PRSS1, PRXL2A, ROBO1, SEMA6A, SLC22A3, SLC25A43, SLC45A3, SLC4A4, SLFN12, SPART, SPON2, TLL1, TM4SF1, TMEFF2, TOX3, TRIP10, TXLNB, USP9Y, VCY, ZC4H2, ZFP28, ZFY, ZIK1, ZNF20, ZNF208, ZNF256, ZNF383, ZNF433, ZNF442, ZNF470, ZNF558, ZNF560, ZNF563, ZNF570, ZNF585A, ZNF585B, ZNF625, ZNF667, ZNF676, ZNF71, ZNF737, ZNF77, ZNF844, ZNF90, ZNF91, ZSCAN18
Column: oncotarget-08-10324-s013.xlsx-Sheet1-Genes_comon_to_LNcaPSrc_C4-2

Genes (174): ADAM7, ADAMTSL3, ADRA2A, AHR, ALDH1L1, ALDH1L2, ANKRD30A, ARHGEF38, BCAT1, BCHE, C5, CACNA1H, CAMK2N1, CARTPT, CBLN2, CCDC85A, CCL20, CD177, CD274, CD55, CD74, CDH3, CLIP4, CNBD1, CNTNAP4, COX7B2, CPLANE1, CPQ, CSRNP3, CYP1A1, DDIT4L, DDX3Y, DEFB132, DIO3, DNAJC15, DPP4, DSC2, EFNB3, EIF1AY, ELF5, EPHA7, ERC2, ETV1, EYA2, FAM186A, FAM20C, FBXL7, GALC, GASK1B, GCG, GHR, GJB2, GMNC, GNAQ, GPR108, GPR158, GRIK1, GSTA1, GUCY1A2, HOXA13, ICAM1, ICAM5, ID1, ID3, ITPRIPL2, JAG1, KCNG1, KCNH8, KCNJ3, KLHL1, LAMB2, LHX6, LONRF3, MAGEA1, MALL, MAP1LC3A, MLANA, NAP1L2, NAP1L3, NEFL, NEXMIF, NUP93, OPRK1, OR51E1, PABPC5, PAGE1, PAK1, PCDH11X, PCDHB11, PCDHB2, PCDHB5, PIP, PLEK2, PRAC1, PRKG2, PRPH, PRSS1, PRXL2A, RAP2B, RIN2, ROBO1, S100A10, SEMA6A, SERPINH1, SI, SLC22A3, SLC25A43, SLC45A3, SLC4A10, SLC4A4, SLC5A4, SLFN12, SLITRK3, SMOC2, SPART, SPON2, STAC, STOM, SYT4, TEX15, TLL1, TM4SF1, TMC1, TMEFF2, TMEM121, TMEM144, TMPRSS6, TNFSF18, TOX3, TPTE, TRIM47, TRIP10, TTC29, TXLNB, USP9Y, VCY, VIPR2, ZBBX, ZC4H2, ZFP28, ZFY, ZIK1, ZNF136, ZNF20, ZNF208, ZNF256, ZNF383, ZNF433, ZNF442, ZNF470, ZNF471, ZNF491, ZNF558, ZNF560, ZNF563, ZNF570, ZNF585A, ZNF585B, ZNF619, ZNF625, ZNF665, ZNF667, ZNF676, ZNF709, ZNF71, ZNF727, ZNF736, ZNF737, ZNF77, ZNF793, ZNF844, ZNF90, ZNF91, ZSCAN18
Column: oncotarget-08-10324-s004.xlsx-Sheet1-gene

Genes (14): ADAM7, ARHGEF38, DPP4, DSC2, ELF5, GUCY1A2, ID3, JAG1, PAGE1, PRSS1, RIN2, SLC45A3, TM4SF1, TTC29
Column: oncotarget-08-10324-s012.xlsx-Sheet1-Genes_common_to_LNCaP_vs_LNCaPSrc_C4-2_vs_C4-2_DHT

Genes (44): ADAM7, ARHGEF38, BMPR1B, CYP2U1, DHCR24, DPP4, ELF5, ELL2, ENDOD1, ERRFI1, FADS2, GUCY1B1, HOMER2, HPGD, ID3, JAG1, LCP1, LONRF1, LPAR3, MAF, MAP7D1, MBOAT2, MYBPC1, NDRG1, NKX3-1, NPPC, OTULINL, PAGE1, PAK1IP1, PNLIPRP3, PRSS1, PSMD8, PTPRM, RHOU, RIN2, RND3, SGK1, SLC45A3, SNAI2, STK17B, STK39, TBC1D4, TM4SF1, WIPI1
Column: oncotarget-08-10324-s012.xlsx-Sheet1-Genes_common_to_LNCaPDHT_vs_LNCaPSrc_C4-2_vs_C4-2_DHT

Genes (564): ABCA12, ACADVL, ACE, ACKR3, ACSL5, ADAM7, ADAMTS1, ADAMTSL1, ADCY2, ADD2, ADGRB1, ADGRL2, ADM2, ADPRH, AFP, AGBL1, AGMAT, AGR2, AK5, AKAP12, AKR1C3, ALB, ALDH1L1, ALDH1L2, ALDH7A1, AMER3, AMOTL1, ANKRD10, ANKRD30A, ANKRD30B, ANTXRL, ANXA1, APOD, ARAP3, ARHGAP24, ARHGDIB, ARL10, ASB9, ATCAY, ATF3, ATOH8, ATP1A3, ATP2B2, ATP8A1, ATP8A2, AZGP1, B3GALNT1, B3GAT1, BAIAP2L2, BARD1, BCAT1, BCL11A, BEX1, BHLHA15, BLVRB, BMP7, BMX, BNIP3L, C1QTNF1, CA8, CACNA1B, CACNA1H, CACNA2D1, CADM1, CADPS, CAMKV, CAP2, CATSPERT, CBR4, CCDC158, CCDC85A, CCL20, CD24, CD44, CD74, CDC42EP1, CDC50B, CDH4, CDH7, CDKL2, CDO1, CEMIP, CENPV, CERK, CFAP90, CFB, CFHR4, CHGA, CHGB, CHN1, CHRNA2, CHRNB2, CHST2, CLIP4, CLSTN2, CNN3, CNTNAP2, CNTNAP4, CPAMD8, CPLX2, CPNE4, CPNE7, CREB3L1, CRISP3, CSAG1, CSMD1, CSRP2, CTNND2, CTSC, CUX2, CYP2C19, CYP2C9, CYP4F8, CYP7B1, DAPK1, DCDC2, DDC, DDN, DDX25, DDX3Y, DDX43, DDX53, DIRAS2, DISP3, DNAJA4, DOCK10, DOCK2, DPY19L2, DPYSL3, DSC3, DSCAM, DUSP23, EBF1, ECHDC1, EFNA5, EFNB2, EHHADH, EIF1AY, ELAPOR1, ELAPOR2, ELOVL2, ELOVL4, EMILIN2, EPDR1, EPHA4, EPHA8, EPHB6, ERG, ERP27, EYA2, F3, F5, FABP5, FADS2, FAM110B, FAM135B, FAM171B, FAM20C, FBXL17, FCGBP, FHOD3, FMN2, FREM2, FRRS1L, FUNDC1, GABBR2, GABRA3, GAGE1, GAGE10, GAGE12D, GAGE12J, GAGE2A, GALNT10, GBA3, GBP2, GBP3, GDA, GDF15, GJA3, GLRB, GNAI1, GNAQ, GNG2, GPC3, GPR149, GPR173, GPRC5D, GPX7, GPX8, GRAMD1B, GRIA2, GRIN2C, GRPR, GSTA1, GSTA2, GSTA5, GTF2H2, GUCY1A2, H1-3, H3C3, HCAR1, HES6, HFE, HGF, HHEX, HLA-A, HLA-B, HLA-C, HLA-DRA, HLA-E, HLF, HMGCS2, HOGA1, HOXA13, HOXA9, HOXB9, HOXC12, HOXD8, HPGD, HPR, HSPA4L, HSPB1, HTATIP2, ID1, IFI35, IFITM2, IGF1R, IGFBPL1, IL32, INA, INSL6, INSM1, IRAK1BP1, IRF8, IRS2, ITGB8, ITM2A, ITPRID2, KCNB1, KCNH6, KCNJ3, KCNK3, KCNQ3, KDM6A, KIAA0513, KIF1C, KLF12, KLHDC1, KLK2, KLK3, KSR2, LAMB1, LAMB4, LASP1, LCN2, LDAH, LDOC1, LEF1, LGI1, LINGO1, LMCD1, LMO4, LONRF2, LONRF3, LPAR3, LPL, LRATD1, LRCH2, LRRC2, LRRC4C, LRRN1, LSAMP, LUM, LUZP2, MAGEA1, MAGEA10, MAGEA12, MAGEA3, MAGEA6, MAGEC2, MAGEH1, MAP1B, MAP3K7CL, MAP6, MAP7D2, MCAM, MDFI, ME3, MGP, MIA2, MICAL2, MICU3, MKRN3, MMP15, MMP16, MPP1, MSI1, MSN, MYBPC1, MYO7B, MYT1, NAA11, NAALAD2, NAT1, NCAM2, NDRG1, NEFH, NEFL, NEFM, NIBAN1, NKX2-2, NKX3-1, NLGN1, NLGN4X, NME4, NOS1, NOSTRIN, NPR3, NR5A2, NRSN1, NRXN1, NRXN2, NSG2, NTSR1, NUCB2, NWD1, OASL, OBSL1, OR52E4, OR52N2, OR8D1, OR8D2, P2RY1, PAGE1, PAK1, PALD1, PALM, PAX5, PCDHB10, PCDHB11, PCDHB12, PCDHB16, PCOLCE2, PCP4, PDE10A, PDIA4, PEG10, PHF11, PHF21B, PHLDA3, PI15, PI3, PIGR, PIP, PKIA, PKP1, PLA1A, PLA2R1, PLCB2, PLD6, PLEKHD1, PLOD2, PLXDC2, PM20D2, PMP2, PNMA8A, POTEG, POTEH, POTEM, POU2AF2, PPIC, PPP1R3C, PPP2R2A, PRAME, PREX1, PRKD1, PRLR, PRR15L, PRRG4, PRSS1, PRXL2A, PSD, PTGS2, PTPRN2, PTPRR, PWWP3B, PXMP4, QKI, RAB19, RAC2, RAD21L1, RASAL2, RASL10B, RASSF6, RBM24, RENBP, RERG, RFLNB, RGS7, RHOBTB3, RHOV, RIMBP2, RIMS2, RIPPLY3, RORB, ROS1, RYR2, S100A10, S100A6, SAMD15, SAMD5, SATB1, SCG3, SCGN, SCN3B, SCNN1A, SDK1, SELENOM, SEMA3C, SEMA3E, SEMA3G, SEMA6A, SERPINA7, SESN2, SFRP1, SGCE, SH3RF1, SHC3, SHE, SI, SIX2, SLC16A7, SLC17A4, SLC24A2, SLC27A5, SLC2A10, SLC35D1, SLC35F3, SLC39A8, SLC45A3, SLC7A11, SLC7A14, SLC8A2, SLIT1, SMARCA1, SMOC2, SNAP25, SOSTDC1, SOX1, SOX8, SPATA6, SPOCK1, SPON2, SPTBN1, SPTSSB, SRRM4, SRSF12, SSPN, SSTR1, ST3GAL1, STMN3, SV2B, SVOP, SYCE3, SYCP2, SYNE1, SYT14, SYT4, SYT5, TAFA2, TAGLN2, TARP, TDRD1, TENM1, TFCP2, TGM3, THBS4, THNSL2, TMCC3, TMEFF2, TMEM150C, TMEM26, TMEM47, TMPRSS11E, TMSB4Y, TNF, TNFRSF10D, TNFRSF12A, TNFRSF1A, TNFSF18, TNS3, TOX, TP53TG3B, TPTE, TRAM1L1, TRIB1, TRIB2, TRIM38, TRIP10, TRPM8, TRPS1, TSPAN12, TSPAN8, TTC29, TYRP1, UCHL1, UNC13A, UNC13C, UNC79, UNC80, USP10, USP9Y, UTY, VAMP8, VCX, VCX3A, VCX3B, VSTM2L, VWA5B1, WDR72, WIPF3, WNT2, XK, XKR7, ZCCHC24, ZFP28, ZFP3, ZFP36L1, ZFY, ZG16B, ZIC2, ZIC5, ZIK1, ZNF136, ZNF215, ZNF22, ZNF256, ZNF350, ZNF383, ZNF385B, ZNF433, ZNF439, ZNF470, ZNF471, ZNF491, ZNF536, ZNF556, ZNF560, ZNF570, ZNF572, ZNF585A, ZNF585B, ZNF614, ZNF625, ZNF630, ZNF649, ZNF662, ZNF667, ZNF704, ZNF71, ZNF793, ZNF844, ZNF853, ZNF91
Column: oncotarget-08-10324-s007.xlsx-Sheet1-gene

Genes (50): AGR2, ARHGAP20, BMX, CCDC141, CLEC3A, CYP4F12, DHCR24, EAF2, EFCAB12, GPR149, HES1, IGFBP3, IL20RA, KLF4, KLK4, LIPG, NAALAD2, NBL1, NCAPD3, NEFH, NPR1, ORM1, ORM2, PGAP6, PLA2G4E, PLP1, PPFIA2, SDK1, SEC11C, SEC24D, SHH, SLC15A2, SLC17A4, SLC26A2, SLC26A3, SLC2A5, SLC45A3, SPDEF, SPOCK1, STARD4, STEAP4, TBX15, THSD7A, TMPRSS2, TRIB1, TUBB4B, VAV3, VPS26B, WIPI1, WNT2
Column: oncotarget-08-10324-s011.xlsx-Sheet1-gene; oncotarget-08-10324-s010.xlsx-Sheet1-gene

Genes (10): CARTPT, CCDC141, CHRNA2, DHCR24, FADS2, MYBPC1, NKX3-1, SLC45A3, SNAI2, STEAP4
Column: oncotarget-08-10324-s006.xlsx-Sheet1-gene

Genes (10): ADAM7, ARHGEF38, DSC2, GUCY1A2, ID3, PAGE1, PRSS1, RIN2, SLC45A3, TTC29
Column: oncotarget-08-10324-s002.docx-0-Genes_Common_to

Genes (18): ADAM7, ARHGEF38, BMPR1B, CYP2U1, ELL2, ENDOD1, ERRFI1, FADS2, GUCY1B1, HOMER2, HPGD, ID3, LCP1, LONRF1, LPAR3, MAF, MAP7D1, OTULINL
Column: oncotarget-08-10324-s002.docx-0-Genes_Common_to_1

Genes (15): NPPC, PAGE1, PAK1IP1, PNLIPRP3, PRSS1, PSMD8, PTPRM, RHOU, RIN2, RND3, SLC45A3, STK17B, STK39, TBC1D4, WIPI1
Column: oncotarget-08-10324-s002.docx-0-Genes_Common_to_2

Genes (41): ADAM7, ADAMTSL3, ADRA2A, AHR, ALDH1L1, ALDH1L2, ANKRD30A, ARHGEF38, C5, CACNA1H, CBLN2, CCDC85A, CD177, CD55, CD74, CLIP4, CNBD1, COX7B2, CPLANE1, CSRNP3, CYP1A1, DDIT4L, DDX3Y, DEFB132, DIO3, DNAJC15, DSC2, EFNB3, EIF1AY, EPHA7, ETV1, EYA2, FAM186A, FAM20C, FBXL7, GALC, GASK1B, GCG, GHR, GMNC, PRXL2A
Column: oncotarget-08-10324-s002.docx-1-Genes_common_to

Genes (48): CPQ, GNAQ, GPR108, GPR158, GRIK1, GSTA1, HOXA13, ICAM5, ID1, ID3, ITPRIPL2, KCNG1, KCNH8, KCNJ3, KLHL1, LAMB2, LHX6, LONRF3, MAGEA1, MAP1LC3A, MLANA, NAP1L2, NAP1L3, NEFL, NEXMIF, NUP93, OR51E1, PABPC5, PAGE1, PAK1, PCDH11X, PCDHB11, PCDHB2, PCDHB5, PLEK2, PRAC1, PRKG2, PRPH, PRSS1, ROBO1, S100A10, SEMA6A, SERPINH1, SLC22A3, SLC25A43, SLC45A3, SLC4A10, SLC4A4
Column: oncotarget-08-10324-s002.docx-1-Genes_common_to_1; oncotarget-08-10324-s002.docx-1-Genes_common_to_4

Genes (51): SLFN12, SLITRK3, SMOC2, SPON2, STOM, TLL1, TMC1, TMEFF2, TMEM121, TMEM144, TMPRSS6, TOX3, TPTE, TRIM47, TRIP10, TTC29, TXLNB, USP9Y, VCY, ZBBX, ZC4H2, ZFP28, ZFY, ZIK1, ZNF20, ZNF208, ZNF256, ZNF383, ZNF433, ZNF442, ZNF470, ZNF491, ZNF558, ZNF560, ZNF563, ZNF570, ZNF585A, ZNF585B, ZNF619, ZNF625, ZNF667, ZNF676, ZNF709, ZNF71, ZNF736, ZNF737, ZNF77, ZNF844, ZNF90, ZNF91, ZSCAN18
Column: oncotarget-08-10324-s002.docx-1-Genes_common_to_2

Genes (42): ADAM7, ADAMTSL3, ADRA2A, AHR, ALDH1L1, ALDH1L2, ANKRD30A, ARHGEF38, C5, CACNA1H, CARTPT, CBLN2, CCDC85A, CD177, CD55, CD74, CLIP4, CNBD1, COX7B2, CPLANE1, CSRNP3, CYP1A1, DDIT4L, DDX3Y, DEFB132, DIO3, DNAJC15, DSC2, EFNB3, EIF1AY, EPHA7, ETV1, EYA2, FAM186A, FAM20C, FBXL7, GALC, GASK1B, GCG, GHR, GMNC, PRXL2A
Column: oncotarget-08-10324-s002.docx-1-Genes_common_to_3

Genes (52): SLFN12, SLITRK3, SMOC2, SPON2, STAC, STOM, TLL1, TMC1, TMEFF2, TMEM121, TMEM144, TMPRSS6, TOX3, TPTE, TRIM47, TRIP10, TTC29, TXLNB, USP9Y, VCY, ZBBX, ZC4H2, ZFP28, ZFY, ZIK1, ZNF20, ZNF208, ZNF256, ZNF383, ZNF433, ZNF442, ZNF470, ZNF491, ZNF558, ZNF560, ZNF563, ZNF570, ZNF585A, ZNF585B, ZNF619, ZNF625, ZNF667, ZNF676, ZNF709, ZNF71, ZNF736, ZNF737, ZNF77, ZNF844, ZNF90, ZNF91, ZSCAN18
Column: oncotarget-08-10324-s002.docx-1-Genes_common_to_5

Genes (26): ADAM7, ADAMTSL3, ADRA2A, AHR, ALDH1L1, ALDH1L2, ARHGEF38, CACNA1H, CARTPT, CBLN2, CCDC85A, CD55, CLIP4, COX7B2, CPLANE1, CSRNP3, CYP1A1, DDX3Y, DEFB132, DNAJC15, EIF1AY, EPHA7, ETV1, EYA2, GALC, PRXL2A
Column: oncotarget-08-10324-s002.docx-1-Genes_common_to_6

Genes (30): CPQ, GHR, GMNC, GNAQ, GPR108, GPR158, GSTA1, ID1, ID3, ITPRIPL2, KCNH8, KCNJ3, KLHL1, MAP1LC3A, NAP1L2, NEFL, NEXMIF, PABPC5, PAGE1, PCDH11X, PCDHB2, PCDHB5, PRSS1, ROBO1, SEMA6A, SLC22A3, SLC25A43, SLC45A3, SLC4A4, SLFN12
Column: oncotarget-08-10324-s002.docx-1-Genes_common_to_7

Genes (35): SPON2, TLL1, TMEFF2, TOX3, TRIP10, TXLNB, USP9Y, VCY, ZC4H2, ZFP28, ZFY, ZIK1, ZNF20, ZNF208, ZNF256, ZNF383, ZNF433, ZNF442, ZNF470, ZNF558, ZNF560, ZNF563, ZNF570, ZNF585A, ZNF585B, ZNF625, ZNF667, ZNF676, ZNF71, ZNF737, ZNF77, ZNF844, ZNF90, ZNF91, ZSCAN18
Column: oncotarget-08-10324-s002.docx-1-Genes_common_to_8

Paper: PMC5354662
